Gene lists read by software from the paper's tables and supplementary files (Rummagene). Names were converted to human gene symbols, whatever the organism studied; row order is not kept.

Genes (42): MTHFD1L, MFHAS1, GOLGA8M, RAB38, PDE11A, RLBP1, PPARG, TCF4, SLC2A12, HERC2, MYO5B, MED1, RASGEF1B, EFEMP1, GNB3, DSTYK, ZEB2, CFH, COMMD4, TNKS, GIGYF1, APH1B, TPCN2, METTL15, DCT, GJD2, RDH5, RREB1, RCBTB1, CYP3A43, LRRC4C, SIK1, PDE6G, TOX, HIVEP3, RASGRF1, EBF1, TYRP1, LAMA2, CTSB, IRF4, TYR
Column: sciadv.adw7768.nxml-Table_1-Nearest_gene

Paper: PMC12757036
